Gene lists read by software from the paper's tables and supplementary files (Rummagene). Names were converted to human gene symbols, whatever the organism studied; row order is not kept.

Genes (10): F3, F11, F10, F8, ATP5PF, F12, F9, F5, F7, F2
Column: mmc2.docx-0-Item
Caption: Multimedia component 2

Paper: PMC10558855
